Paper: PMC9532436 (part 1 of 2)
Gene lists read by software from the paper's tables and supplementary files (Rummagene). Names were converted to human gene symbols, whatever the organism studied; row order is not kept.

Column: 41467_2022_33488_MOESM7_ESM.xlsx-Hoja1-Unnamed_4
Caption: scRNA + TCR sequencing was applied on sorted post-natal γδ thymocytes from three children (**4**)  Supplementary Data 4
Genes (2002): H3C7, BOP1, TRIM22, FIS1, RGS10, TSHR, LBH, HNRNPA2B1, MAD1L1, ANXA1, EIF2A, ST13, CACYBP, HP1BP3, SDHD, STMP1, SDHC, RPL26L1, C11orf58, FOXP1, CFL1, NDUFA12, IL10RA, H2BC18, RPL38, CCT6A, C12orf57, KNSTRN, CCDC34, IRF9, PSTPIP1, HNRNPM, TCF19, MFHAS1, CAPN12, FBXO4, NANS, CAMK2D, TAF15, AHSA1, NMI, MAL, CMSS1, MXD3, NPM3, H4C8, FXR1, RAC1, POLR3K, NUP210, KPNA2, DNAJA1, MARCKSL1, MKI67, COMT, THYN1, UGCG, DRAP1, OGFR, CCNB2, RNASEH2A, ECHS1, HSPA8, PSMB6, LAPTM5, RPS26, MRPL57, ABI3, ATAD2, NDUFB4, RAP1A, CMPK2, NAP1L1, UTRN, MYL12A, RPL10A, RUVBL1, GMNN, PLEKHA5, ZFP36L2, MAP2K3, CD200, CENPP, MAGOHB, NUCB2, HSPD1, MED30, TIPIN, NOP58, CIAO2A, RCBTB2, FAM111A, STAG2, FCER1G, H2AC13, IFITM2, GRAP2, TSR1, SMIM24, PNKD, XAF1, CHURC1, SNRPD2, MRPS23, COPS8, PRCC, APOBEC3C, PSMD2, ARHGAP15, MRPL21, ARL6IP6, ATP5MK, FARSA, REL, TXNL4A, HERC5, DNAJC4, NFATC1, TRIM38, POMP, GSPT1, SPC24, TMX4, OAS2, TRIM25, EIF1AX, UBE2B, CEP170, KLHDC3, FXYD2, ATP5MF, HM13, SNRPN, NDUFS8, VRK1, ARHGDIA, C1QBP, JTB, AAMDC, ERCC1, LMAN1, SLBP, POLR1D, CCDC124, ASPM, RGS2, TMEM237, DEK, NCAPH2, TCEA1, CKS2, DNPH1, TFDP1, CCT7, SAE1, BCL7A, PRELID3B, MYBL2, CAPG, TIMELESS, CALCOCO2, COX17, GIMAP4, SELENOW, CHCHD7, MEA1, LTAP1, COX5B, MLXIP, SAMHD1, CHCHD5, AIMP2, STING1, ZNF580, UTP11, NUP50, G6PC3, YIF1A, ARPC5, C8orf88, TMEM256, CCT3, MRPL27, KLRB1, TSC22D1, DHFR, CCDC86, DIAPH3, SKP2, PSMB3, CHMP4B, VIM, TFDP2, FDPS, SPC25, RMI1, VAMP5, NSG1, TCIRG1, OAS1, NENF, SAMD9L, NCAPH, TOX, IL2RB, CENPN, LYSMD2, SHISA5, DHX9, PSMD6, PEMT, MRPL9, RGCC, MDH2, SLC25A11, CXCR3, LMNB2, CKLF, CLEC2D, MARCKS, LCP1, PHF14, CD48, ELP6, NDUFAF8, PEBP1, ZNF444, HLA-F, RPAIN, DDX17, GBP1, DUSP1, EXOSC4, BLOC1S1, CCNA2, SIT1, BCL3, HJURP, IDS, TTF2, DBI, GMPPB, MND1, CD1E, IDH2, DHX15, CNBP, CDK5RAP2, MMADHC, PMAIP1, CNN2, UBASH3B, MRPL48, HLA-DRB1, FAM174C, TAPBP, PRDX1, NUP37, IFI6, COTL1, EIF5, RACGAP1, MCL1, MT1X, XRCC5, LZTFL1, STAT2, NME4, MT-ND1, PTMS, GPI, NMT2, NRIP1, NOP10, MTDH, NDUFB5, CPNE7, PHF19, GRK2, ACYP1, ARHGDIB, SPINT2, PPP2CA, LAMTOR2, ZNF593, LRRFIP1, MLLT11, TMEM131L, FYN, WDR83OS, UBA2, ATXN10, POLR2I, SNRPA1, TOMM20, MYL6B, CPNE1, GMFG, TAGLN2, ARID5B, CDK6, H2BC9, ZFP36, TMEM14B, CA8, SYNE2, GSTO1, DNAJB1, JOSD2, ATP5IF1, APOL6, ARL6IP4, SHFL, VDAC3, MICOS10, CHST12, FKBP3, NDUFC2, CAT, NCR3, ZWILCH, GTF2I, PSME1, NDUFB7, ATP5PF, SRSF3, MPC1, PPIF, APEX1, NPIPB5, HLA-C, DDT, HIGD2A, NDFIP2, MEAF6, EIF3E, CDT1, ORC6, DDX60L, NR4A1, PXMP2, METTL26, PSMA7, DSCC1, ANXA2, TMEM106C, GTF3C5, PGM2L1, SEC11C, MRPS24, NCAPG, SNX5, HNRNPA3, HMGN1, PDCD4, VPS25, MZT2A, EIF4EBP1, MTHFD1, NOP16, ZMIZ1, POLR1H, ANP32E, PRDX3, PARK7, SP110, SUN2, COL6A3, EIF6, SLC7A5, SELENOH, CDC45, MSH6, COX8A, MPC2, TROAP, HNRNPK, RPL39L, STOML2, TUBA1B, FBXL5, DKC1, PPP2R5C, RNF213, CLIC1, SPTBN1, FAM111B, RWDD1, NDUFAB1, CENPU, PARPBP, TTC39C, ELP5, SNX27, PRDX5, DCTN2, CKS1B, RANBP1, CBFA2T3, MZT2B, PYHIN1, MTX2, SRM, KDM1A, TADA3, COX5A, TPST2, GNLY, PRDX2, FKBP2, NAA20, USP39, GLUL, BCAS4, CENPH, HDAC2, TCF7, CDCA2, MRPL47, OXCT1, LDHB, ZBED11, PRIM2, DSTN, MRPS6, NDC80, TTF1, NCAPG2, UCK2, MRPL22, RFC3, GSE1, B3GNT2, TMEM208, UNG, EML4, MGST3, NCOR2, SUMO3, STK4, COX6B1, GLIPR1, DCTPP1, BTG3, CCDC18, EOMES, EEF1AKMT1, AHCY, TIMM10, HNRNPA1, YWHAQ, HMGB2, IFIT3, ATP5MC1, PGRMC1, TMPO, MIS18A, ATP5MJ, ATIC, DCK, KRT10, PAICS, STRAP, M6PR, CD8A, DENND2D, BCAT1, HNRNPDL, ID3, MAGOH, NASP, EIF4G2, AHNAK, SYNGR2, SIRPG, PPP4C, PDIA4, TMEM258, CNP, SMCO4, NAE1, SMIM26, S100A4, GNA15, SNW1, SASS6, CD38, MIS18BP1, ATP5PB, DENR, LGALS1, GBP2, ZNRF1, OST4, RPS2, PRIM1, DBF4, TUBB4B, GTF2A2, CANX, SLC43A3, PARP8, LYST, GINS2, PKM, ISOC2, TK1, UBE2N, TCP1, SMDT1, PRKAR1A, N4BP1, H1-5, FLOT1, NOB1, OLA1, PLIN2, BICDL1, TEX30, DNAJC2, RFC2, HNRNPH3, PUDP, PTTG1, HLA-DPA1, BLMH, PAK2, ACTR1A, TPRKB, SNX3, ATP5F1C, EPSTI1, CALM3, GON7, PARP12, PHB2, AAK1, ERH, MAT2A, TXK, GSS, TMSB15A, LAP3, GMPS, IGBP1, SUPT4H1, PKMYT1, RAD51C, TIMCC, H3C2, ANTKMT, CDKN3, RSAD2, SKA3, ITM2A, UBAC2, DNMT1, NIFK, ID2, FPGS, RPS11, SSR4, LPXN, MRPL4, GZMK, FTSJ1, CYBA, RHOB, TSPYL2, HINT2, COMMD3, LUC7L2, YIF1B, KLRC3, P4HB, CD320, NDUFS2, HLA-DPB1, YWHAH, NCOA4, FANCG, H2AZ1, TESPA1, PRKDC, SMARCE1, TMC8, HLA-A, TIMM8B, UBE2A, SPON2, FOXM1, TATDN1, MAD2L2, PSMA4, AP2S1, TPM3, DIMT1, NDUFB3, RUNX1, PPIG, PRC1, RNF181, SACM1L, PTBP1, LSM3, SNRPB, IFIT1, EIF5B, USP1, NUDC, HNRNPF, PSMA5, HYI, APIP, VPS13C, KGD4, ADGRE5, DDAH2, TRANK1, CKAP5, PSMB1, XPO1, IAH1, HOPX, SLC1A4, STAT5A, ISG20, BRCA1, BIRC3, ATAD3A, ARRB2, ATPAF1, VDAC2, GZMM, SAT1, UBE2S, KIF23, C21orf58, TRA2B, CPNE3, RAB32, RBX1, EIF2AK2, MAGED1, KIF14, DARS1, TMEM70, BARD1, PDIA6, UQCR10, H3C10, ILF3, ATP6V1G1, MRPL11, OAZ1, PTCRA, SPCS2, KIFC1, NSD2, FANCI, NIPSNAP3A, MTCH1, RLIG1, SUMO2, CBX1, RAD51AP1, TCF12, ASH1L, EIF4G1, ZNF428, CD74, CFAP68, RAE1, YWHAE, PGK1, NDUFS7, KNTC1, NKTR, DDB2, TMEM123, WDR43, NUCKS1, SNRNP70, SNRPE, NDUFS4, SNRPF, ARPC2, COA4, RPS27L, MAGEH1, ECT2, DTX3L, PML, RALBP1, CRTAM, CD164, ISYNA1, ASF1A, ANXA2R, MX2, HCFC1, TOP2A, NSMCE1, PRKCH, SAC3D1, POC1A, RPS10, CSE1L, U2SURP, YWHAZ, SERP1, SELPLG, SNRPA, MRPL18, GPR171, CLDND1, MACF1, CCDC14, NUB1, FBL, TNFRSF18, REXO2, HNRNPR, FCRL3, ATG3, RPL35, ZWINT, HNRNPAB, CD7, PSMB2, STAT1, PDCD1, NELL2, OSTF1, RBM8A, TUBB, NREP, RNASEH2B, PPDPF, IFITM3, EIF3L, PTGES3, QPRT, SRSF7, ABRACL, PSMC3, TXN2, IL32, NDUFB10, DSN1, HPS4, CAPRIN1, TFAM, PDZD11, SF3B2, UBE2V2, HMGA1, HLA-E, STK16, POLR2J, NUDT5, TBCA, ARHGAP9, EWSR1, COMMD6, GABARAPL2, SORL1, TTC1, COX7A2L, ITPR2, CBLB, RPL37A, ADAMTS10, PELI2, CDK2AP2, IMP4, ELF1, PTRHD1, RBM15B, KLRG1, S100A6, PSMD9, ESCO2, UQCRC1, MAZ, RHEB, HTATSF1, SRSF10, CTSA, COPS5, PIN4, DDOST, THOC3, CALR, SCP2, HIPK2, SHMT2, CXCR4, SIVA1, COXFA4, TRAPPC2L, PPP6C, GNG4, CENPA, MANF, ADARB1, NDUFB1, DDX55, SLC75A1, ANAPC11, HIVEP3, BTG2, MLH1, FKBP5, PYCARD, DCTN3, NICOL1, TOPBP1, BTN3A2, LAMTOR4, ISG15, EZH2, SERF2, ELOB, SRP14, LBR, ARID1B, EFHC1, SLC25A6, NAA38, CLTA, HSPA5, RIGI, PLP2, POLE, COA3, ABCF1, BTF3, XRCC1, FH, RIPOR2, PAFAH1B3, CHTF8, KIF4A, SCLT1, RMI2, VAPA, ASRGL1, RAG2, COPS6, MRPL14, NOP56, MMAB, CDC25B, PSMB7, POLR2G, MATK, TFRC, PON2, CHAF1A, ATAD5, HAUS1, WDHD1, PSMG1, ACP1, SH3KBP1, PAIP2, UBE2L6, ATP5MC3, RTP5, MPG, OIP5, RBM42, POLR2H, NDUFA1, CHI3L2, RNASEH2C, TUT4, SRP9, HCST, IRF2, PGD, H2AZ2, SH3TC1, RPL22, SNX6, ALYREF, H3C3, ERGIC3, LSM5, RAD23B, TOP1, PBK, TPGS1, GGH, POLR2D, PRR11, TTN, DNAJC9, TMEM109, H2AC8, GALNT7, NCAPD2, ARL2, CD1C, SUMO1, SGTA, MORF4L2, STAG3, RPL22L1, ZDHHC24, ENO1, EIF3A, REPIN1, LRRCC1, PDHA1, CCT8, NR4A2, NDUFA13, CCT4, CYB5A, LY6E, CCT5, LTB, CHD3, METTL9, HSBP1, RFC4, RASSF1, DERL1, TNFRSF1B, TNIP1, CSNK2B, TOMM22, PARP9, HSF1, TUBA1C, S100A11, GART, NIPSNAP2, SSRP1, PSMG2, TUFM, EPHX2, BTG1, WARS1, FANCD2, SF3B4, FYB1, SQSTM1, MCM2, SPDL1, TOMM7, EMC9, DPY30, ADD3, CTCF, PTEN, CD84, CHCHD10, LITAF, SSR2, PLK1, ACTL6A, PPIL1, POLD3, ANP32A, H2AC12, CBX5, CAMLG, RRM1, SLC2A3, CCP110, PPP2R5D, MAP3K20, PTGDR, CMC2, ANLN, RHOC, RBBP7, ING5, PSMD8, BCL11B, UBR7, LAMP3, JPT2, STOM, LYAR, TRAP1, FAAP20, SLA2, ZGRF1, MAGED2, MAD2L1, CKAP2, PTPN22, PDSS1, SNF8, MAGEF1, GADD45B, ARL6IP5, LARS1, GLIPR2, PTGER2, PPIB, COX6A1, DCUN1D5, YBX1, CTSC, ARL6IP1, BST2, TPM4, DHRS7, LAGE3, RBBP4, CEP78, PRDX6, NUTF2, DMAC1, ACTN4, GIMAP1, PPP4R2, HNRNPUL1, HAGHL, UQCRQ, IL2RG, DGKZ, PHC1, EIF3G, CDK4, SEPHS1, RPL7, TMA7, H4C6, ZCRB1, MRTO4, H2BC11, LYPLA1, LAMTOR5, ITGA6, GAMT, EIF4A1, NIT2, RBM3, CCNH, CD1B, NKG7, CDCA3, FUNDC2, PRKAR2B, PRPF19, PSMA3, DUT, NDUFV2, RTRAF, ZFP36L1, UBE2C, CCDC88A, JUNB, BRCA2, UBXN1, G3BP1, DNAJC1, RPL23A, SNRNP25, PLAAT4, CCT2, RPS20, BAG1, KIF20A, CD5, GSDMD, CENPF, PM20D2, H1-2, NFKBIZ, COX7B, PLAC8, EXOSC5, GLRX, CFLAR, GLRX5, MRPL20, FCGRT, SNU13, HELZ2, NOLC1, NFKB1, CKAP2L, NFKB2, AKR7A2, ILF2, AHI1, MCM3, CHD4, SNRPD3, RABL6, ELAVL1, BCL2L12, HNRNPC, ELOC, ZNF331, HDGF, GTF3C6, PQBP1, GPRIN3, AAAS, ELOVL5, ERP29, PARP14, TPX2, ADI1, NDUFA2, MRPL51, HPF1, KIF20B, SLC25A3, GTSE1, ADAM10, PLSCR1, GNG5, THOC7, PFDN4, NEIL3, JARID2, TIAM1, RNF130, ACAT1, ALDOA, EEF2, PPA1, OASL, MX1, CEP57, BTF3L4, ATP5PO, HDAC7, TYROBP, SRRT, RCC2, PTPN7, ODC1, AKR1C3, ANKRD12, SAP18, YBX3, DYNC2I2, SFT2D1, DUSP2, BOLA3, WDR76, TSC22D3, CSNK1A1, STT3B, EBNA1BP2, CAPN2, EEF1E1, POLR2E, TSPO, BAZ1B, PSMB8, STAT5B, OGT, UBE2T, SLC4A7, SUPT16H, NABP2, QTRT1, ERAL1, STK17B, FARSB, PSMB5, TBC1D1, MELK, MPST, ADRM1, GPANK1, CD44, NUDCD2, SEC61G, RPL21, ARFGAP3, ADSL, IMMP1L, LRRC59, VBP1, OAS3, THOP1, IFIT2, H3C8, HLA-B, EPB41, UGP2, NINJ1, AHR, ATP5PD, PITPNM2, BANF1, KLRD1, SAMD9, RPL23, IFI16, NSA2, AKR1B1, NDUFB11, TAP1, VPS35, MRPL34, AURKB, ERGIC1, RPL36A, PTOV1, GNB1, SP100, GLRX3, GSTP1, MRPS12, RHNO1, P2RX5, UQCRFS1, MCRIP1, UBE2L3, PABPN1, TMBIM6, HMGB3, BID, HPGDS, TMEM107, LAG3, USP18, GPR174, WDR46, ZNF22, SMPD3, NT5C3A, SNRPC, EIF3M, CAST, HSD17B10, HELLS, HERC6, SRSF1, COX7A2, FDX1, SNRPG, COX6C, SHMT1, KDM5B, PRKD2, PSMB9, TUBG1, CENPK, SRSF9, COPS9, RHPN1, FOSB, CDCA7L, CEP63, YTHDF2, CHCHD3, FXYD5, NEDD8, CDCA4, NONO, RTP4, PCSK7, NUF2, ARPP21, RFC1, IFI35, DDX11, BCCIP, NUDT1, LSM2, MSRB2, DAZAP1, KIF2C, MCM7, PGLS, CD99, ADA, AQP3, POLR2F, RGS1, ENY2, ALKBH7, GADD45GIP1, CCL5, RAN, PSMD3, NUSAP1, SLFN5, EMB, SMCHD1, RASGRP1, SUCLG1, UBE2J1, GRSF1, TMEM97, CDC6, RHOA, H3-3A, SGO2, GDI2, KLRK1, CDC123, DTYMK, CENPM, XRN1, VPS29, NUDT21, ROMO1, MCM10, EIF3F, SRGN, DECR1, PRKCB, HNRNPLL, CNTRL, C12orf75, OSTC, H4C3, USP5, CARHSP1, ODF2L, SCML4, TP53, METAP2, H2AC16, EEF1G, SSBP1, C19orf53, MRPL23, MYO1G, RSL24D1, UBL5, FAM3C, BUB1, MLLT6, HMGN3, ACOT7, H2AC17, PHB1, SF3A2, VASP, CNTLN, JPT1, ATP1B3, EPB41L2, XTBD1, DEPDC1B, COMMD4, UQCRC2, MTHFD2, H2AC21, EXOC4, CEP55, FKBP4, DDX60, ARMH1, SINHCAF, TNFRSF9, SKP1, CCNB1, LIG1, TXNDC17, GLO1, SH3BGRL, DNAAF2, SMG1, SLC44A1, CCAR1, MRPL24, SERINC3, NDUFC1, UBB, RGS3, CFAP20, ARHGEF6, HSPH1, SYPL1, SOX4, S100A10, MRPS18C, CDCA5, GTPBP4, XCL1, CD8B, TAF1D, TACC3, NDUFA7, H2AC11, BRD8, RNF19A, RFWD3, MRPL36, PSMD14, NHP2, ATP5F1A, ITPA, EXOSC9, CNIH1, KLF2, AK2, PHF11, NTPCR, ALOX5AP, NRM, MT2A, PIM2, RBBP8, INCENP, RBM17, CD1A, GPN3, XBP1, RAD21, PDAP1, SMC3, RPL31, TIMM50, RPL4, ATP5MC2, PIM3, TAF9, CHCHD2, GOLGA8B, LENG8, LDHA, TNFSF10, BZW1, POLR2L, TRNAU1AP, PRRG3, HAT1, EBP, COX20, PSME2, MTA3, PCBP1, COPS3, HNRNPL, TMED9, HSP90AB1, GM2A, ASF1B, TPGS2, MRPS25, EIF3I, NUCLEOLIN, MRPS21, RRM2, CDKN2C, HSPBP1, CUEDC2, PDIA3, ABLIM1, HMGN2, WDR18, H2AC14, IPO7, DPM2, TOX2, LYPLA2, ARHGEF1, HEBP2, TRIM28, ITGA4, RANGAP1, IPO5, C1orf35, ACADVL, NDUFB6, SRP72, MRPL19, MRPL16, CPAP, LRPPRC, MED28, GOT2, TIMM13, NPM1, KLRC2, GRINA, IFT25, EIF2S2, TKT, NDUFA5, SFPQ, POLR2K, MCM6, ANAPC15, PMVK, HDAC1, GRHPR, CDK2AP1, H2AJ, PHF5A, PIGX, PSMB4, SAMD3, COA6, HDDC2, CEP152, MTCH2, ZFAND1, PPIH, TALDO1, KLF6, MTF2, CRIP1, PRF1, VEZF1, RPL27A, PRPS2, EZR, TRMT112, EBPL, PGAM1, ARHGAP11A, CTSW, TUBA4A, SNRNP40, CMC1, TSPAN32, TOMM5, MRPS14, MCTS1, SYNCRIP, APMAP, ADISSP, DBN1, PBRM1, ESD, DCXR, IER3IP1, ZNF280D, NDUFAF3, KIAA1143, GATA3, KIF15, HACD3, ZNF683, IFI44L, RALY, ATP5F1D, THOC6, GGCT, DDA1, SDF4, MRPS15, CHEK1, SMS, HNRNPA0, TMEM167A, BZW2, USP22, APOBEC3G, DNAJC15, FMC1, APRT, RUVBL2, CARD16, CD247, IKZF2, NCAPD3, EIF4A3, TRAF4, LCP2, MYD88, FEN1, CTNNAL1, NAPA, ATP23, SLX9, MDH1, CD2BP2, MYB, IRF2BP2, ABCD3, CLNS1A, NDUFS3, TMEM147, NSMCE4A, COX16, SSNA1, EIF4H, MCUR1, UQCRH, PABPC4, NME2, ACSF3, CENPV, CTPS1, WWOX, HADHA, VDAC1, SLC29A1, TIGIT, CEP128, ITGB7, PUM3, PSMD11, IDH3A, SET, GZMA, RPA3, SDCBP, EIF3H, DNAJC8, KLHL23, ATM, NDUFS5, NCBP2, AIF1, UBR5, JAML, MRPL3, SFI1, RUNX3, MYC, MACROH2A1, EIF1B, PPP1CC, HBS1L, COPRS, H1-10, H1-3, RFC5, HAUS4, H2AX, UCHL5, ACAT2, PSMD7, PRPS1, RPS16, CCNG1, SCCPDH, PSMC1, RBIS, CD27, CHMP5, COPE, HSPE1, POLE3, RRP7A, SRSF2, CST7, SNAP47, LSM7, MZB1, EIF2S1, CCDC85B, MCM4, SLC3A2, MLEC, CD244, RUFY3, NDUFA11, SRPK1, CD63, DTL, MYL12B, PYURF, PDCD6, STIP1, DNTT, ATP5ME, HINT1, DLGAP5, U2AF2, HES4, RBCK1, PA2G4, CCDC90B, LAT2, CDC20, PIN1, FABP5, ITGB1BP1, ABCE1, CD96, USP10, DYNLT2B, CSRNP1, RPSA, PLIN3, MINDY2, MRPL15, TXNL1, ATP5MG, RTF2, ANAPC16, ATOX1, SEC61B, ILK, CCDC50, KHDRBS1, CZIB, AOAH, ADSS2, TSEN15, SERBP1, TYMS, TOP1MT, POLD1, SDF2L1, SMARCD1, NME1, ZC3H7A, PARVB, PCLAF, HMMR, GPR65, MZT1, MCCC2, BEX3, SRI, GIMAP7, MRPL46, AAMP, SEM1, VAT1, SEC13, GAS7, NDUFB9, HSH2D, RNPS1, PHF6, CLEC2B, CHAMP1, MRPL13, PPP1R14B, TXNIP, ECI2, PDCD5, YEATS4, CHMP2A, PSIP1, EXOSC8, SF3A3, NAA50, SYTL2, UQCRB, SH3BP1, CAMTA1, GTF3A, HIKESHI, PRMT9, MPHOSPH6, PPIA, CENPW, PRMT1, VCF2, TOMM40, H1-4, UCHL3, SGO1, MRPL2, NDFIP1, KIF3A, CCDC167, MCM5, LDLRAD4, HMGN5, PDS5B, POP7, CNOT7, UROD, PFDN1, MALSU1, MME, AKR1A1, MRPL32, CBX3, FIBP, PSMD1, UBE2I, SH2D1A, COA1, RNF5, SYF2, EIF4E, PPM1G, LMNB1, DRG1, RBMX, AEBP1, PCBP2, CCS, KIF11, TC2N, RELB, MRPS26, ITGAE, TXN, TAGAP, KPNB1, HSP90AA1, IRF7, CALM2, SELENOK, PSMA2, SLC25A5, HMGB1, CXXC5, ARPC5L, LSP1, C1GALT1, CNDP2, SMARCC1, HPRT1, CYC1, WDR1, SNRPD1, SSB, TNFAIP8, PTP4A2, POLD2, BIRC5, PKIA, PCNA, MRPS34, TPI1, LAT, LETM1, DDX21, NPW, NIPSNAP1, IMPDH2, NELFE, SNRPB2, HNRNPU, HERPUD2, PFDN2, CCDC28B, DCTD, RCC1, WDR5, LGALS3BP, IKZF3, SOD1, IL7R, RPS17, SLIRP, EIF2S3, ACOT13, RTN3, LEF1, UQCC4, PIK3IP1, ATP6V1F, MRPS35, NOL7, RPA1, CEP70, PSAP, BUB1B, NDUFA6, HIRIP3, PTPN6, LSM6, BRK1, COX7C, RCN2, GNL3, KNOP1, CDK1, MBP, PRPF38A, CD82, LIMS1, CENPE, SAMD1, PRELID1, SH2D2A, SELL, URM1, CCR9, ITM2C, CD9, PSMC4, MRPL37, BACC1, GPX4, SMARCA4, STK17A, MYDGF, CISD2, BUB3, MRPS16, DDX39A, PSMA6, PNPT1, CDCA7, PLA2G2C, RESF1, IFI27L1, TCERG1, PTPN2, CYCS, LAIR1, PPM1K, ETHE1, BCL6, SUB1, IFRD2, CD69, CENPX, CCL4, SF3B6, IFITM1, LSM4, SMC1A, TIMM23, PFDN6, ANXA5, OXNAD1, MAML2, SLTM, LAMTOR1, TIMP1, MPP1, SLAMF1, XRCC6, DAP3, ADH5, HSPB1, C1orf162, BACH2, AFF3, SKA2, PHGDH, RHOH, ADAR, H2AC4, ANKRD10, BBLN, CLSPN, NDUFS6, UQCC2, HMGXB4, PSMB10, SPAG5, PARP10, CD28, SMARCB1, SRRM1, AURKAIP1, RTKN2, CD79A, DYNLL1, SDHB, PSMA1, ALG3, CIB1, CDCA8, STMN1, MIF, MRPL52, PRPF40A, MSI2, UHRF1, SMC2, HADH, TIMM17B, MAP2K2, ATP5F1B, IFI44, RBFA, FKBP1A, POLA2, ITGB3BP, SLC39A8, SRSF6, CCND3, ZNFX1, KIF22, ANP32B, LGALS9, DDX1, HNRNPD, KNL1, PSMD4, XCL2, MCMBP, EEF1B2, ZMAT2, SMC4, AK6, RCSD1, PRMT7, EIF5A, HPGD, RSL1D1, IMMT, FBXO5, LRR1, DCAF7, DHRS4L2, IGFLR1, CDK2

Column: 41467_2022_33488_MOESM8_ESM.xlsx-Hoja1-Supplementary_Data_5
Caption: thymic egress potential of the mature γδ T cells in our dataset (Supplementary Data **5**)  Supplementary Data 5
Genes (12): S100A4, CORO1A, CXCR6, CXCR3, KLF2, S1PR1, S100A6, CCR7, S1PR4, CXCR4, FOXO1, EMP3

Column: 41467_2022_33488_MOESM8_ESM.xlsx-Hoja1-Unnamed_1
Caption: thymic egress potential of the mature γδ T cells in our dataset (Supplementary Data **5**)  Supplementary Data 5
Genes (21): IL18R1, CCR6, S100A4, IL23R, KLRB1, IL7R, RORA, CD44, BLK, S100A6, JAML, CXCR6, AHR, MAF, IL2RA, SCART1, ICOS, ZBTB16, SOX13, SLAMF1, RORC

Column: 41467_2022_33488_MOESM8_ESM.xlsx-Hoja1-Unnamed_2
Caption: thymic egress potential of the mature γδ T cells in our dataset (Supplementary Data **5**)  Supplementary Data 5
Genes (16): IFNG, CST7, GZMK, KLRB1, PRF1, NCR3, TNFSF10, NKG7, GNLY, GZMB, GZMA, FASLG, CCL3, GZMM, CTSW, KLRG1

Column: 41467_2022_33488_MOESM8_ESM.xlsx-Hoja1-Unnamed_3
Caption: thymic egress potential of the mature γδ T cells in our dataset (Supplementary Data **5**)  Supplementary Data 5
Genes (6): SOX13, CCR9, BLK, ETV5, BCL11B, MAF
